Paper: PMC9152104
Source: Rummagene, which extracts columns of genes from supplementary tables. Genes are given as human symbols even where the study used another organism, and not in the table's order.

Column: mmc2.xlsx-Table_S1B_Markers_per_cluster-Gene
Caption: Multimedia component 2
Genes (1854): A1BG, AAK1, ABCC3, ABHD15, ABHD17A, ABHD5, ABI2, ABI3, ABLIM1, ABRACL, ACAA1, ACAP2, ACRBP, ACSL1, ACSL4, ACTB, ACTG1, ACTN1, ACTR2, ACTR3, ADA2, ADAM10, ADAM28, ADAP2, ADGRE1, ADGRE2, ADGRE5, ADGRG1, ADGRG5, ADI1, ADIPOR1, ADISSP, ADK, ADPGK, AEBP1, AFF1, AFF3, AGTPBP1, AGTRAP, AHI1, AHNAK, AHR, AHSP, AIF1, AIM2, AKAP19, AKAP9, AKIRIN2, ALAS2, ALCAM, ALDH2, ALDH3B1, ALOX5, ALOX5AP, ANKRD12, ANKRD28, ANKRD9, ANO6, ANP32B, ANP32E, ANPEP, ANTXR2, ANXA1, ANXA2, ANXA4, ANXA5, AOAH, AP1S2, AP1S3, AP2A1, AP2S1, AP3S1, APAF1, APEX1, APLP2, APMAP, APOBEC3A, APOBEC3G, APOBR, APP, APPL1, AQP3, AR, ARAP1, ARF1, ARF3, ARGLU1, ARHGAP17, ARHGAP18, ARHGAP21, ARHGAP24, ARHGAP26, ARHGAP27, ARHGAP6, ARHGAP9, ARID1B, ARID3A, ARID5B, ARL4C, ARL6IP1, ARL6IP4, ARPC1B, ARPC2, ARPC3, ARPC4, ARPC5, ARPC5L, ARRB1, ARRB2, ASAH1, ASAP1, ASAP2, ASGR1, ASPH, ASPM, ATAD2, ATAD2B, ATF4, ATG101, ATG3, ATM, ATOSA, ATP13A2, ATP1B1, ATP1B3, ATP2A3, ATP2B1, ATP5F1A, ATP5F1B, ATP5F1C, ATP5F1E, ATP5MC2, ATP5MC3, ATP5MF, ATP5MJ, ATP5PB, ATP6V0B, ATP6V0D1, ATP6V1A, ATP6V1B2, ATP6V1F, B2M, B4GALT1, BACH1, BACH2, BAG1, BANK1, BASP1, BATF3, BAZ2B, BBLN, BCAS4, BCL11A, BCL11B, BCL2, BCL2A1, BCL6, BCL7A, BEND2, BEX3, BHLHE40, BICD2, BID, BIN2, BIRC3, BLK, BLNK, BLOC1S1, BLTP2, BLTP3B, BLVRA, BLVRB, BMP2K, BNIP3L, BRI3, BRI3BP, BRK1, BST1, BST2, BTF3, BTG1, BTG2, BTK, C11orf58, C12orf57, C12orf75, C19orf33, C19orf38, C1QA, C1orf162, C1orf54, C3AR1, C5AR1, C6orf62, C9orf72, CA1, CA2, CACNA2D3, CALD1, CALHM6, CALM1, CALM2, CALM3, CALR, CAMK1, CAMK4, CAMKK2, CANX, CAP1, CAPG, CAPN12, CAPNS1, CAPZA1, CAPZA2, CAPZB, CARD11, CARD16, CARD19, CARHSP1, CARS2, CASP1, CAST, CAT, CAVIN2, CBFA2T3, CBL, CBX3, CBX6, CCDC186, CCDC50, CCDC6, CCDC69, CCDC88A, CCL3, CCL3L1, CCL4, CCL4L2, CCL5, CCND2, CCND3, CCNG1, CCNI, CCNL1, CCNY, CCR1, CCR2, CCR7, CCS, CD14, CD160, CD163, CD164, CD1C, CD1D, CD1E, CD2, CD22, CD226, CD24, CD247, CD27, CD2AP, CD300A, CD300E, CD300LF, CD302, CD33, CD36, CD37, CD3D, CD3E, CD3G, CD4, CD40, CD44, CD52, CD53, CD55, CD63, CD68, CD69, CD7, CD72, CD74, CD79A, CD79B, CD82, CD83, CD86, CD8A, CD8B, CD9, CD93, CD99, CDA, CDC42, CDC42EP3, CDCA7L, CDK2AP2, CDKN1A, CDKN1C, CDKN2D, CDV3, CDYL, CEBPA, CEBPB, CEBPD, CELF1, CENPE, CENPF, CEP128, CEP78, CERS6, CERT1, CFAP119, CFD, CFL1, CFP, CHCHD10, CHCHD2, CHD9, CHML, CHST12, CHST15, CHST2, CIB2, CIITA, CKAP4, CKB, CLCN5, CLDN5, CLEC10A, CLEC12A, CLEC1B, CLEC2B, CLEC2D, CLEC4A, CLEC4C, CLEC4E, CLEC7A, CLEC9A, CLIC1, CLIC2, CLIC3, CLMN, CLN8, CLNK, CLTC, CLU, CMC1, CMIP, CMKLR1, CMTM5, CMTM6, CNP, CNPY3, CNST, COBLL1, COMMD6, COMT, COPB1, CORO1A, CORO1C, COTL1, COX5A, COX5B, COX8A, CPNE3, CPNE5, CPPED1, CPT1A, CPVL, CR1, CREB3L2, CREB5, CREG1, CRTAP, CRYBG3, CSDE1, CSF1R, CSF2RA, CSF2RB, CSF3R, CSK, CSNK1E, CST3, CST7, CSTA, CSTB, CTBP2, CTDNEP1, CTDSPL, CTNNA1, CTSA, CTSB, CTSC, CTSD, CTSH, CTSS, CTSW, CTSZ, CTTN, CUEDC1, CUX1, CX3CR1, CXCL16, CXCL5, CXCL8, CXCR3, CXCR4, CXXC5, CYB561A3, CYB5B, CYBA, CYBB, CYFIP1, CYP1B1, CYP46A1, CYRIA, CYRIB, CYSLTR1, CYTH4, DAAM1, DAB2, DAPK2, DAPP1, DAZAP2, DBI, DBNL, DCK, DDAH2, DDB1, DDIT4, DDX17, DDX21, DEK, DENND10, DENND2C, DERL3, DGKA, DHTKD1, DICER1, DIP2A, DMTN, DMXL2, DNAJA1, DNAJB6, DNAJC10, DNAJC15, DNAJC3, DNAJC4, DNAJC7, DNASE1L3, DNM3, DNMT1, DOCK2, DOCK5, DOCK8, DPYD, DPYSL2, DRAP1, DSE, DST, DUSP1, DUSP2, DUSP23, DUSP5, DUSP6, DUT, DYNLL1, EAF2, EBF1, EBP, ECHDC1, EEF1A1, EEF1B2, EEF1D, EEF2, EFHD2, EGR1, EHBP1L1, EIF1, EIF2AK1, EIF2AK4, EIF3A, EIF3E, EIF3F, EIF3G, EIF3K, EIF3L, EIF4A3, EIF4EBP1, EIF4G2, EIF4G3, ELF1, ELOB, ELOVL7, EMC3, EMILIN2, EMP3, ENDOD1, ENHO, ENKUR, ENO1, ENPP2, ENTPD1, ENY2, EPB41L3, EPHB1, ERCC1, EREG, ERN1, ERP29, ESAM, ETFA, ETS1, ETS2, ETV6, EVI2A, EVI2B, EVI5, EZR, F13A1, FAABTP, FABP5, FAM110A, FAM120A, FAR1, FAU, FAXDC2, FBXL5, FCER1A, FCER1G, FCER2, FCGR1A, FCGR2A, FCGR2B, FCGR3A, FCGRT, FCHSD2, FCMR, FCN1, FCRL1, FCRL2, FCRL3, FCRL5, FCRL6, FCRLA, FERMT3, FEZ2, FGD2, FGD4, FGFBP2, FGL2, FGR, FHIT, FIP1L1, FKBP15, FKBP1A, FKBP2, FLNA, FLNB, FLT3, FMNL3, FNIP2, FOLR3, FOS, FOSB, FOXP1, FPR1, FRAT2, FRMD4B, FRYL, FTH1, FTL, FUS, FUT7, FXYD5, FYB1, FZD3, G0S2, GABARAP, GABARAPL2, GADD45A, GADD45B, GAPDH, GAPT, GAS2L1, GAS6, GAS7, GASK1B, GATA3, GBP5, GCA, GCH1, GDI2, GFI1B, GGA2, GIMAP7, GIT2, GK5, GLA, GLIPR1, GLIPR2, GLRX, GLRX5, GLUL, GMPR, GNA15, GNAI2, GNAQ, GNAS, GNAZ, GNB1, GNB2, GNB4, GNG11, GNG2, GNG5, GNG7, GNLY, GNPTAB, GNS, GOLGA8B, GP9, GPAA1, GPAT3, GPATCH11, GPBAR1, GPCPD1, GPR183, GPX4, GRAMD1B, GRAP2, GRB2, GRINA, GRK2, GRK3, GRN, GRSF1, GSN, GSTK1, GSTO1, GSTP1, GTF2I, GUCY1B1, GYPC, GZMA, GZMB, GZMH, GZMK, GZMM, H1-2, H1-3, H1-5, H2AC6, H2AJ, H2AZ1, H2AZ2, H2BC11, H3-3A, H3-3B, H3C10, H4C3, HACD4, HADHA, HAPSTR1, HBA1, HBA2, HBB, HBD, HBM, HCK, HCLS1, HCST, HDAC9, HELLS, HEMGN, HERPUD1, HES4, HHEX, HIGD1A, HIGD2A, HINT1, HIP1, HIPK3, HK3, HLA-A, HLA-B, HLA-C, HLA-DMA, HLA-DMB, HLA-DOA, HLA-DOB, HLA-DPA1, HLA-DPB1, HLA-DQA1, HLA-DQB1, HLA-DRA, HLA-DRB1, HLA-E, HMGA1, HMGB1, HMGB2, HMGN1, HMGN2, HMOX1, HNMT, HNRNPA2B1, HNRNPA3, HNRNPAB, HNRNPD, HNRNPH1, HNRNPR, HNRNPU, HOOK3, HOPX, HRH2, HS3ST3B1, HSBP1, HSD17B11, HSP90AA1, HSP90B1, HSPA1A, HSPA5, HVCN1, HYCC1, ICAM2, ID2, ID3, IDH3A, IDO1, IER2, IER3, IER5, IFI16, IFI30, IFITM2, IFITM3, IFNAR1, IFNAR2, IFNGR1, IFNGR2, IFRD1, IGF2BP3, IGF2R, IGFBP3, IGFBP7, IGSF6, IKZF3, IL13RA1, IL17RA, IL18, IL18R1, IL18RAP, IL1B, IL2RB, IL32, IL3RA, IL4R, IL6R, IL6ST, IL7R, ILK, IMPA2, INAFM2, INPP4A, INPP4B, INSIG1, INTS6, IQGAP1, IQGAP2, IQSEC1, IRAK3, IREB2, IRF1, IRF2BP2, IRF2BPL, IRF4, IRF7, IRF8, IRS2, ISCU, ISG20, ITCH, ITGA2B, ITGAL, ITGAM, ITGAX, ITGB1, ITGB2, ITGB3, ITGB5, ITM2B, ITM2C, ITPR2, ITPRIPL2, IVD, JAK1, JAK2, JAML, JCHAIN, JMJD1C, JPT1, JUN, JUNB, JUND, JUP, KCNE3, KCNK6, KCTD12, KCTD20, KCTD5, KDELR1, KDM1B, KDM6B, KIAA0040, KIAA0930, KIF2A, KIF5B, KLC1, KLF10, KLF2, KLF4, KLF6, KLHL6, KLRB1, KLRC1, KLRC2, KLRD1, KLRF1, KLRG1, KTN1, L1TD1, LACTB, LAIR1, LAMP2, LAMP5, LAMTOR1, LAMTOR4, LAP3, LAPTM5, LARS1, LAT, LBH, LCN2, LCNL1, LCP1, LDHB, LEF1, LENG8, LEPROT, LEPROTL1, LFNG, LGALS1, LGALS2, LGALS3, LGALS9, LGALSL, LGMN, LHFPL2, LILRA1, LILRA2, LILRA4, LILRA5, LILRB1, LILRB2, LILRB3, LILRB4, LIMD1, LIMS1, LITAF, LMAN1, LMNA, LMO2, LPCAT2, LPGAT1, LPXN, LRP1, LRRC25, LRRC26, LRRFIP1, LRRK2, LSP1, LST1, LTA4H, LTB, LTBP1, LY6E, LY86, LYAR, LYL1, LYN, LYPD2, LYPLAL1, LYST, LYZ, M6PR, MACF1, MACROH2A1, MAFB, MAGED2, MAL, MAN1A1, MAP1A, MAP2K3, MAP2K6, MAP3K1, MAP3K2, MAP3K20, MAP3K3, MAP3K7CL, MAP3K8, MAPK1IP1L, MAPKAPK2, MAPKAPK3, MARCKS, MARCKSL1, MATK, MAX, MBD2, MBD4, MBNL1, MBOAT7, MBP, MCL1, MCM3, MCOLN2, MCUR1, MDFIC, MDM4, MDN1, MED13L, MEF2A, MEF2C, MEF2D, MEGF9, METRNL, METTL9, MFAP3L, MFSD1, MGAT1, MGAT4B, MGLL, MGST1, MGST2, MIA3, MID1IP1, MIDEAS, MIDN, MILR1, MIMS2, MIS18BP1, MKI67, MLEC, MLH3, MMD, MMRN1, MNDA, MOB1A, MOB1B, MORF4L2, MPEG1, MPIG6B, MPP1, MRPL36, MS4A1, MS4A6A, MS4A7, MSN, MSRB1, MSRB3, MT-ATP6, MT-CO1, MT-CO2, MT-CO3, MT-CYB, MT-ND1, MT-ND2, MT-ND3, MT-ND4, MT-ND5, MT-ND6, MT2A, MTDH, MTMR1, MTPN, MTSS1, MTURN, MX1, MYADM, MYBL1, MYBL2, MYCL, MYD88, MYDGF, MYH9, MYL12A, MYL12B, MYL6, MYL9, MYLK, MYO1E, MYO1F, MYO1G, MYO9A, MYOF, MYOM2, MZB1, MZT2B, N4BP2, N4BP2L2, NAAA, NACA, NACC2, NADK, NAGA, NAGK, NAIP, NAMPT, NAP1L1, NAPA, NAPRT, NARS1, NASP, NAV1, NBPF14, NBPF19, NCAM1, NCF1, NCF2, NCK2, NCKAP1L, NCOA3, NCOA4, NCOR2, NCR3, NDRG1, NDRG2, NDUFAF3, NDUFV2, NEK8, NEXN, NFAM1, NFAT5, NFATC2IP, NFE2, NFKBIA, NFKBIZ, NGLY1, NHERF1, NIBAN1, NIBAN3, NICOL1, NIN, NKG7, NKTR, NLRP3, NOP53, NOPCHAP1, NOSIP, NOTCH2, NOTCH4, NPC1, NPC2, NPM1, NR4A1, NR4A2, NRDC, NREP, NRGN, NRP1, NSA2, NT5C3A, NUCB2, NUCKS1, NUDT16, NUDT3, NUDT5, NUMA1, NUMB, NUP214, NUS1, NUSAP1, OAS1, OAZ1, OAZ2, ODC1, OFD1, OGA, OGFRL1, OGT, OPN3, ORAI2, OS9, OSBPL10, OSBPL11, OSCAR, OST4, OSTC, OTUD1, OTULINL, OXNAD1, P2RX1, P2RX5, P2RY13, P2RY14, P4HB, PABPC1, PABPC4, PACSIN1, PAFAH2, PAG1, PAIP1, PAK1, PAK2, PAPLN, PARK7, PARP1, PARP10, PARP14, PARVB, PARVG, PAX5, PAXX, PBXIP1, PCBP1, PCBP2, PCDH9, PCLAF, PCM1, PCMTD1, PCNA, PCNT, PCNX4, PDCD10, PDCD4, PDE3B, PDE5A, PDGFA, PDIA3, PDIA4, PDLIM1, PDLIM5, PDZK1IP1, PEA15, PECAM1, PF4, PFKFB2, PFN1, PGAM1, PGD, PGGT1B, PGK1, PGLS, PGRMC1, PHACTR1, PHB1, PHC3, PHEX, PI4KA, PICALM, PIK3AP1, PIK3CD, PIK3IP1, PIK3R1, PILRA, PIP4K2A, PKM, PKN1, PLA2G12A, PLAAT3, PLAAT4, PLAC8, PLAGL2, PLAUR, PLBD1, PLCB2, PLCG2, PLD4, PLEK, PLEKHA2, PLEKHB2, PLEKHF2, PLEKHO1, PLP2, PLPP5, PLXDC2, PLXNA4, PLXNB2, PLXNC1, PMEPA1, PNISR, PNN, PNRC1, POLB, POLD4, POLE4, POLK, POU2AF1, POU2F2, PPA1, PPBP, PPDPF, PPIA, PPIB, PPM1F, PPM1G, PPM1J, PPM1K, PPM1N, PPP1CA, PPP1CB, PPP1R14A, PPP1R14B, PPP1R15A, PPP1R15B, PPP2R5C, PPT1, PRAM1, PRCP, PRDX1, PRDX6, PRELID1, PRF1, PRKACA, PRKAR1A, PRKAR2B, PRKCB, PRKCD, PRMT2, PRMT2IP, PRSS23, PRXL2A, PSAP, PSMA4, PSMB8, PSMB9, PSME2, PSTPIP2, PTAFR, PTBP3, PTCRA, PTEN, PTGDR, PTGDS, PTGES3, PTGS1, PTGS2, PTMA, PTMS, PTP4A2, PTPN1, PTPN12, PTPN18, PTPN2, PTPN4, PTPN6, PTPRC, PTPRE, PTPRJ, PTTG1, PTTG1IP, PYCARD, PYGL, PYHIN1, QKI, QPCT, QRSL1, RAB10, RAB11A, RAB11FIP1, RAB24, RAB27B, RAB30, RAB31, RAB32, RAB3D, RAB5C, RAB7A, RABGAP1L, RAC1, RAC2, RACK1, RAD21, RALB, RALGPS2, RAN, RAP1B, RAP2B, RARA, RASA4, RASGRP2, RASGRP3, RASSF2, RASSF4, RBBP4, RBM25, RBM3, RBM39, RBM47, RBP7, RBPJ, RBX1, RCAN3, RDH11, REL, RELT, REPIN1, RERE, RETN, RFLNB, RGCC, RGS10, RGS18, RGS19, RGS2, RHEX, RHOA, RHOB, RHOC, RHOG, RHOQ, RILPL2, RIN3, RIOK3, RIOX2, RIT1, RNASE6, RNASEH2B, RNASET2, RNF11, RNF13, RNF130, RNF144B, RNF149, RNF213, RNH1, ROCK2, RORA, RPL10, RPL10A, RPL11, RPL12, RPL13, RPL13A, RPL14, RPL15, RPL17, RPL18, RPL18A, RPL19, RPL21, RPL22, RPL22L1, RPL23, RPL23A, RPL24, RPL26, RPL27, RPL27A, RPL28, RPL29, RPL3, RPL30, RPL31, RPL32, RPL34, RPL35, RPL35A, RPL36, RPL36A, RPL37, RPL37A, RPL38, RPL39, RPL4, RPL41, RPL5, RPL6, RPL7, RPL7A, RPL7L1, RPL8, RPL9, RPLP0, RPLP1, RPLP2, RPN1, RPN2, RPS10, RPS11, RPS12, RPS13, RPS14, RPS15, RPS15A, RPS16, RPS17, RPS18, RPS19, RPS2, RPS20, RPS21, RPS23, RPS24, RPS25, RPS26, RPS27, RPS27A, RPS28, RPS29, RPS3, RPS3A, RPS4X, RPS5, RPS6, RPS6KA3, RPS6KA4, RPS7, RPS8, RPS9, RPSA, RRAS, RRBP1, RREB1, RSU1, RTF2, RTN1, RTN3, RTN4, RUBCNL, RUFY1, RUFY3, RUNX2, RUNX3, RXRA, RYBP, S100A10, S100A11, S100A12, S100A4, S100A6, S100A8, S100A9, S100B, S100PBP, S1PR5, SAMD3, SAMHD1, SARAF, SAT1, SAT2, SATB1, SCAF11, SCAMP2, SCAMP4, SCAMP5, SCARB1, SCARB2, SCIMP, SCLT1, SCN1B, SCN9A, SCPEP1, SCRN1, SDCBP, SEC11A, SEC11C, SEC14L1, SEC31A, SEC61B, SEC61G, SEC62, SECTM1, SEL1L3, SELENBP1, SELENOS, SELL, SELP, SELPLG, SEMA4A, SERF2, SERINC3, SERINC5, SERP1, SERPINA1, SERPINB1, SERPINF1, SERTAD2, SET, SETBP1, SF1, SFPQ, SFT2D1, SFT2D2, SGK1, SGMS2, SH2B3, SH2D1A, SH2D1B, SH3BGRL, SH3BGRL2, SH3BGRL3, SH3BP2, SH3KBP1, SHTN1, SIDT1, SIDT2, SIGLEC10, SINHCAF, SIRPA, SIVA1, SKAP2, SKIC3, SLAMF7, SLC11A1, SLC12A2, SLC15A4, SLC16A3, SLC1A5, SLC20A1, SLC24A4, SLC25A3, SLC25A37, SLC25A39, SLC25A5, SLC25A6, SLC2A1, SLC2A6, SLC31A2, SLC35F3, SLC38A1, SLC38A2, SLC39A10, SLC39A6, SLC40A1, SLC43A2, SLC4A1, SLC7A5, SLC7A7, SLC8A1, SLC9A7, SLFN5, SMAP2, SMC2, SMC3, SMC4, SMC6, SMCO4, SMIM14, SMIM3, SMIM5, SMOX, SMPD3, SNAP23, SNCA, SND1, SNN, SNRNP25, SNRPB, SNRPN, SNX10, SNX18, SNX2, SNX27, SNX29, SNX3, SNX9, SOD2, SON, SORL1, SOX4, SP100, SP110, SP140, SP3, SPARC, SPATS2L, SPCS1, SPCS2, SPCS3, SPECC1, SPG21, SPI1, SPIB, SPINT2, SPN, SPOCK2, SPON2, SPTBN1, SPTLC2, SPTSSB, SQSTM1, SRGAP2, SRGN, SRP14, SRPRA, SRSF3, SRSF6, SRSF9, SSH2, SSPN, SSR1, SSR3, SSR4, SSX2IP, ST14, ST3GAL2, ST3GAL4, ST3GAL5, ST6GALNAC4, STARD7, STK17A, STK17B, STMN1, STOM, STON2, STRBP, STX11, STX7, STXBP2, SUB1, SULF2, SULT1A1, SUPT5H, SUSD1, SVIL, SVIP, SWAP70, SYK, SYNE1, SYNE2, SYNGR2, SYPL1, TACC1, TAGLN2, TALDO1, TAOK3, TARBP1, TASL, TBC1D1, TBC1D4, TBC1D9, TBL1XR1, TBX21, TBXAS1, TCEA1, TCF4, TCF7, TCF7L2, TCIRG1, TCL1A, TENT5A, TENT5C, TESC, TET2, TEX2, TFEC, TGFB1, TGFBI, TGFBR2, THBS1, THEMIS2, TIMM13, TIMP1, TIMP2, TKT, TLK1, TLN1, TLR10, TLR2, TLR4, TLR7, TLR8, TM9SF2, TM9SF3, TMBIM1, TMBIM6, TMED10, TMED2, TMEM109, TMEM123, TMEM131, TMEM140, TMEM14C, TMEM154, TMEM156, TMEM167A, TMEM170B, TMEM219, TMEM268, TMEM40, TMEM50A, TMEM8B, TMEM91, TMPO, TMSB10, TMSB4X, TMT1A, TNF, TNFAIP2, TNFAIP3, TNFRSF13B, TNFRSF13C, TNFRSF18, TNFRSF1B, TNFSF10, TNFSF13B, TNFSF4, TNNI2, TOMM7, TOP2A, TPD52, TPI1, TPM1, TPM2, TPM3, TPM4, TPP1, TPST2, TPT1, TPX2, TRABD, TRABD2A, TRADD, TRAF4, TRAM1, TRAT1, TREML1, TRIB1, TRIM22, TRIM38, TRIM44, TRIM58, TRIM8, TSC22D1, TSC22D3, TSHZ2, TSPAN13, TSPAN14, TSPAN3, TSPAN33, TSPO, TST, TTC24, TTC3, TTC38, TTN, TUBA1A, TUBA1B, TUBA1C, TUBA4A, TUBB, TUBB1, TUBB2A, TUBB4B, TUBB6, TUT4, TUT7, TXK, TXN, TXNDC5, TYMP, TYMS, TYROBP, UBA52, UBAC2, UBB, UBE2D1, UBE2D3, UBE2E2, UBE2E3, UBE2J1, UBE2R2, UBE2S, UBE2W, UBL4A, UCP2, UGCG, ULK1, UNC119, UNC93B1, UQCRB, UQCRH, USF2, USP15, USP24, USP3, UTRN, UVRAG, VAMP5, VAMP8, VASP, VCAN, VCL, VDAC3, VEGFB, VEZF1, VIM, VMO1, VMP1, VPREB3, VPS13C, VPS29, VPS35, VPS36, VPS53, VSIR, WARS1, WASF2, WASHC4, WBP2, WDFY2, WDFY4, WDR1, WDR11, WSB1, XBP1, XCL1, XCL2, XRN2, YBX1, YBX3, YPEL2, YPEL5, YWHAB, YWHAE, YWHAH, YWHAZ, ZBTB20, ZBTB7A, ZCCHC17, ZCCHC7, ZDHHC17, ZDHHC4, ZEB2, ZFAND5, ZFAT, ZFHX3, ZFP36, ZFP36L1, ZFP36L2, ZNF106, ZNF185, ZNF207, ZNF217, ZNF280D, ZNF385A, ZNF703, ZNF706, ZNF791, ZNRF2, ZYX

Column: mmc6.xlsx-Sheet1-Table_S5_Differential_expression_of_genes_relevant_to_glucocorticoid_signaling_among_CD14_and_CD16_monocytes_contrasted_by_condition
Caption: Multimedia component 6
Genes (5): DUSP1, FKBP5, KLF2, NR3C1, TSC22D3

Column: mmc4.xlsx-Table_S3A-Table_S3A_List_of_n_278_genes_differentially_expressed_in_CD16_monocytes_of_high_CRP_patients_at_baseline
Caption: Multimedia component 4
Genes (273): ABI3, ABRACL, ACTR3, ADGRE1, ADGRE2, ADGRE5, AHNAK, AHR, AIF1, ALDH2, ANXA1, AP1S2, APLP2, ARAP2, ARHGAP26, ARL6IP5, ARPC2, ASAH1, ATG3, BCL2A1, BID, BLOC1S1, BLVRB, C1QA, C5AR1, CALHM6, CAP1, CAPG, CAPZB, CD14, CD163, CD36, CD47, CD52, CD68, CD79B, CD93, CD99, CDKN1C, CEBPB, CEBPD, CFD, CHCHD10, CHST2, CKB, CMTM6, COTL1, CREB5, CRTAP, CSF1R, CSF3R, CST3, CSTA, CSTB, CTSC, CTSD, CUX1, CX3CR1, CXCL16, CYBA, CYP1B1, DPYD, DRAP1, DUSP1, EMB, EVI2A, F13A1, FAM110A, FCER1G, FCGR1A, FCGR3A, FCN1, FGD2, FLNA, FOS, FOSB, FTH1, FTL, GAPDH, GCA, GCH1, GNG2, GRK3, GRN, GTF2I, HES4, HLA-DPA1, HLA-DPB1, HLA-DRB1, HMOX1, HSBP1, HSP90AA1, HSPA8, ID2, IER5, IFI30, IFITM2, IFITM3, INSIG1, ITGA4, ITGAL, ITGAM, ITGAX, JAML, JPT1, JUN, KCTD12, L1TD1, LFNG, LGALS2, LILRB1, LILRB2, LNPEP, LRRC25, LRRFIP1, LST1, LY6E, LYN, LYPD2, LYST, LYZ, MAFB, MAPKAPK3, MARCKS, MBD2, MCL1, MEGF9, METTL9, MIDN, MNDA, MS4A6A, MS4A7, MSN, MT-ATP6, MT-CO1, MT-CO2, MT-CO3, MT-CYB, MT-ND2, MT-ND4, MT-ND5, MTPN, MTSS1, MYADM, MYL12B, MYL6, MYO1G, MYOF, NAAA, NAIP, NAP1L1, NCF1, NFKBIA, NFKBIZ, NKTR, NPC2, OAS1, PAG1, PECAM1, PFN1, PHTF2, PIK3AP1, PILRA, PLAGL2, PLBD1, PLXNC1, POU2F2, PPDPF, PSAP, PSMB9, PTAFR, PTGES3, PTP4A2, PTPN6, PTPRC, PTPRE, PYCARD, RAB10, RABGAP1L, RAP1B, RETN, RGS2, RHOC, RNASE6, RNASET2, RNF144B, RNF149, RPL13, RPL13A, RPL22, RPL23A, RPL27, RPL29, RPL3, RPL30, RPL31, RPL32, RPL34, RPL35A, RPL37A, RPL39, RPL5, RPL6, RPL7, RPL9, RPLP0, RPLP1, RPLP2, RPS13, RPS15A, RPS18, RPS19, RPS28, RPS3, RPS3A, RPS6, RPS7, RPS8, RRAS, RXRA, S100A10, S100A11, S100A12, S100A4, S100A8, S100A9, SAT1, SELL, SERPINA1, SERPINB1, SH3BP2, SIDT2, SIGLEC10, SLC2A3, SLC2A6, SNX18, SOD1, SORL1, SPI1, SPN, STK10, STXBP2, SVIL, TAGLN2, TALDO1, TCF7L2, TESC, TIMP1, TMC6, TMPO, TMSB4X, TNFRSF1B, TPM3, TPT1, TSPAN14, TSPO, TUBA1B, TYROBP, UTRN, VASP, VCAN, VIM, VMO1, WARS1, WASF2, WSB1, YBX1, ZBTB7A, ZFAND5, ZFP36L1, ZFP36L2, ZNF217, ZNF703

Column: mmc4.xlsx-Table_S3D-Table_S3D_List_of_n_252_genes_differentially_expressed_in_CD16_monocytes_of_infliximab-treated_high_CRP_patients
Caption: Multimedia component 4
Genes (248): ABI3, ADGRE2, ADGRE5, AHNAK, AIF1, ALDH2, ANXA1, AP1S2, APLP2, ARPC2, ATG3, ATP1B3, B2M, BATF3, BCL2A1, BID, C1QA, C1QB, C5AR1, CALHM6, CAPG, CD14, CD163, CD300A, CD36, CD44, CD52, CD68, CD79B, CD93, CD99, CDKN1C, CEBPB, CEBPD, CFD, CKB, CMTM6, COTL1, CREB5, CRTAP, CSF1R, CSF3R, CST3, CSTA, CSTB, CTSC, CTSD, CX3CR1, CXCL16, CYBA, CYP1B1, CYTIP, DRAP1, EMB, EMP3, EVI2A, F13A1, FAM110A, FCER1G, FCGR3A, FCN1, FGD2, FOS, FTL, GAPDH, GBP1, GBP2, GBP4, GBP5, GCA, GPBAR1, GRN, GTF2I, HES4, HLA-C, HLA-DPA1, HLA-DPB1, HLA-DRB1, HLA-E, HMOX1, HSP90AA1, HSP90AB1, HSPA8, HSPH1, HYCC1, ID2, IER5, IFI30, IFITM2, IFITM3, IGSF6, IL17RA, INSIG1, IRF1, ITGA4, ITGAL, ITGAM, ITGAX, JAML, JPT1, JUNB, KCTD12, KLF2, KLF3, L1TD1, LFNG, LGALS2, LILRB1, LILRB2, LMO2, LRRC25, LRRFIP1, LST1, LY6E, LYN, LYPD2, LYST, LYZ, MAFB, MBD2, MCL1, MEGF9, METTL9, MNDA, MS4A6A, MS4A7, MSN, MT-ATP6, MT-CO2, MT-CYB, MT-ND5, MT2A, MTPN, MTSS1, MYADM, MYL6, MYOF, NAAA, NAIP, NAMPT, NAP1L1, NCF1, NFKBIZ, NKTR, PAG1, PCBP2, PECAM1, PFN1, PGK1, PIK3AP1, PILRA, PLAC8, PLAGL2, PLBD1, PLP2, POU2F2, PPM1N, PRELID1, PSAP, PSMB8, PSMB9, PSME2, PTAFR, PTGES3, PTP4A2, PTPN6, PTPRC, PTPRE, RAB11FIP1, RABGAP1L, RAC2, RAP1B, RETN, RGS19, RHOB, RHOC, RNASE6, RNASET2, RPL13, RPL22, RPL31, RPL32, RPL34, RPL35A, RPL37, RPL39, RPL7, RPL9, RPLP0, RPLP1, RPLP2, RPS13, RPS19, RPS24, RPS28, RRAS, RYBP, S100A10, S100A11, S100A12, S100A8, S100A9, SAT1, SDCBP, SELL, SELPLG, SERPINA1, SERPINB1, SIDT2, SIGLEC10, SLC2A3, SLC2A6, SLC31A2, SNX18, SOD1, SORL1, SPI1, SPN, TAGLN2, TALDO1, TAOK3, TCF7L2, TESC, TIMP1, TMPO, TMSB4X, TNFRSF1B, TNFSF10, TPM3, TPT1, TSPO, TUBA1A, TUBA1B, TYROBP, UTRN, VAMP5, VASP, VCAN, VIM, VMO1, WARS1, WASF2, WSB1, YBX1, ZFAND5, ZFP36L1, ZFP36L2, ZNF703

Column: mmc4.xlsx-Table_S3E-Table_S3D_List_of_n_42_genes_uniquely_upregulated_in_CD16_monocytes_of_infliximab-treated_high_CRP_patients
Caption: Multimedia component 4
Genes (41): ATP1B3, B2M, BATF3, C1QB, CD300A, CYTIP, EMP3, GBP1, GBP2, GBP4, GBP5, GPBAR1, HLA-C, HLA-E, HSP90AB1, HSPH1, HYCC1, IGSF6, IRF1, JUNB, KLF2, KLF3, LMO2, MT2A, NAMPT, PGK1, PLAC8, PPM1N, PRELID1, PSMB8, PSME2, RAC2, RGS19, RHOB, RYBP, SELPLG, SLC31A2, TAOK3, TNFSF10, TUBA1A, VAMP5

Column: mmc5.xlsx-Table_S4A-Table_S4A_List_of_n_225_genes_differentially_expressed_in_CD4_T_cm_of_high_CRP_patients_at_baseline
Caption: Multimedia component 5
Genes (217): ABRACL, ACTG1, ANAPC16, ANP32B, APRT, ARL6IP5, ATP5F1D, ATP5IF1, ATP5MC2, ATP5MG, ATP5PO, ATP6V0E1, ATP6V1G1, B2M, BBLN, BTF3, C12orf57, C19orf53, CCL5, CCNI, CD27, CD3D, CD3E, CD3G, CD48, CHCHD2, COMMD6, COX4I1, COX6C, COX7C, COXFA4, DDX17, EDF1, EEF1A1, EEF1B2, EEF1D, EIF3D, EIF3E, EIF3F, EIF3G, EIF3H, EIF3K, EIF3L, EIF4B, ERP29, FAU, FXYD5, GIMAP4, GMFG, GNLY, GPX4, GTF3A, GYPC, HBA1, HBA2, HBB, HIGD2A, HINT1, HLA-B, HNRNPA1, HNRNPU, HSPA8, ICAM3, IL32, IL7R, JUNB, KLRB1, LAPTM5, LDHA, LDHB, LTB, MBNL1, MT-ATP6, MT-CO1, MT-CO2, MT-CO3, MT-CYB, MT-ND1, MT-ND2, MT-ND3, MT-ND4, MT-ND5, MT-ND6, MZT2B, N4BP2L2, NACA, NCOR2, NDUFB11, NDUFS5, NEDD8, NKG7, NOP53, NOSIP, NPM1, NSA2, OST4, PARK7, PCSK7, PFDN5, PLAAT4, PPDPF, PPIB, PRDX2, PSMA7, PSME1, PTMA, RAC2, RACK1, RGS10, RPL10, RPL10A, RPL11, RPL12, RPL13, RPL13A, RPL14, RPL15, RPL17, RPL18, RPL18A, RPL19, RPL21, RPL22, RPL23, RPL23A, RPL24, RPL26, RPL27, RPL27A, RPL28, RPL29, RPL3, RPL30, RPL31, RPL32, RPL34, RPL35, RPL35A, RPL36, RPL36A, RPL36AL, RPL37, RPL37A, RPL38, RPL39, RPL4, RPL41, RPL5, RPL6, RPL7, RPL7A, RPL8, RPL9, RPLP0, RPLP1, RPLP2, RPS10, RPS11, RPS12, RPS13, RPS14, RPS15, RPS15A, RPS16, RPS17, RPS18, RPS19, RPS2, RPS20, RPS21, RPS23, RPS24, RPS25, RPS26, RPS27, RPS27A, RPS28, RPS29, RPS3, RPS3A, RPS4X, RPS5, RPS6, RPS7, RPS8, RPS9, RPSA, RSL1D1, SARAF, SERP1, SLC25A3, SLC25A5, SLC25A6, SMDT1, SNRPD2, SOD1, SPCS1, SSR2, SSR4, ST13, SUMO2, TAGLN2, TLE5, TMA7, TMSB10, TMSB4X, TOMM20, TOMM7, TPT1, TRIR, UBA52, UBB, UQCRB, UQCRH, UXT, VIM, ZNF207

Column: mmc5.xlsx-Table_S4C-Table_S4C_List_of_n_268_genes_differentially_expressed_in_CD4_T_cm_of_infliximab-treated_high_CRP_patients
Caption: Multimedia component 5
Genes (260): ABRACL, ACTG1, ALKBH7, ANP32B, ANXA1, APRT, ARL6IP5, ARLN, ATM, ATP5F1D, ATP5MC2, ATP5MC3, ATP5MG, ATP5PO, ATP6V0E1, ATP6V1G1, B2M, BBLN, BTF3, C12orf57, C19orf53, CALM1, CAPZB, CCNI, CD2, CD3D, CD3E, CD3G, CD48, CD52, CD99, CHCHD2, CLIC1, CNBP, COMMD6, COX4I1, COX6B1, COX6C, COX7A2, COX7C, COXFA4, CUTA, DAD1, DDX17, DYNLL1, EDF1, EEF1A1, EEF1B2, EEF1D, EEF2, EIF3D, EIF3E, EIF3F, EIF3G, EIF3H, EIF3K, EIF3L, EIF4B, ENO1, ERP29, FAM107B, FAU, FXYD5, GIMAP4, GIMAP7, GMFG, GNLY, GPX4, GTF3A, GUK1, GYPC, H2AZ1, HCST, HIGD2A, HINT1, HNRNPA1, HSPA8, IFITM2, IL32, IL7R, ISG20, ITGB1, KLRB1, LCK, LDHB, LGALS1, LTB, LY6E, MBNL1, MSN, MT-ATP6, MT-CO1, MT-CO2, MT-CO3, MT-CYB, MT-ND1, MT-ND2, MT-ND3, MT-ND4, MT-ND5, MT-ND6, MYL12A, MYL12B, MZT2B, N4BP2L2, NACA, NCOR2, NDUFA11, NDUFB11, NDUFS5, NEDD8, NKTR, NOP53, NOSIP, NPM1, NSA2, OST4, PARK7, PCBP1, PEBP1, PFDN5, PLAAT4, PLP2, PNISR, PPA1, PPDPF, PPIB, PRDX2, PSMA7, PSMB8, PSME1, PTGES3, PTMA, RAC2, RACK1, RAN, RGS10, RHOA, RPL10, RPL10A, RPL11, RPL12, RPL13, RPL13A, RPL14, RPL15, RPL17, RPL18, RPL18A, RPL19, RPL21, RPL22, RPL23, RPL23A, RPL24, RPL26, RPL27, RPL27A, RPL28, RPL29, RPL3, RPL30, RPL31, RPL32, RPL34, RPL35, RPL35A, RPL36, RPL36A, RPL36AL, RPL37, RPL37A, RPL38, RPL39, RPL4, RPL41, RPL5, RPL6, RPL7, RPL7A, RPL8, RPL9, RPLP0, RPLP1, RPLP2, RPS10, RPS11, RPS12, RPS13, RPS14, RPS15, RPS15A, RPS16, RPS17, RPS18, RPS19, RPS2, RPS20, RPS21, RPS23, RPS24, RPS25, RPS26, RPS27, RPS27A, RPS28, RPS29, RPS3, RPS3A, RPS4X, RPS5, RPS6, RPS7, RPS8, RPS9, RPSA, RSL1D1, RSL24D1, S100A11, S100A4, SARAF, SEC61B, SERBP1, SERP1, SET, SH3BGRL3, SLC25A3, SLC25A6, SMDT1, SNRPD2, SOD1, SPCS1, SRP14, SSR2, SSR4, ST13, SUB1, SUMO2, TAGLN2, TBCA, TMA7, TMEM123, TMSB10, TMSB4X, TOMM20, TOMM7, TPT1, TRIR, TSPO, UBA52, UBB, UBL5, UBXN1, UQCR11, UQCRB, UQCRH, UXT, VAMP8, VIM, YBX1

Column: mmc5.xlsx-Table_S4D-Table_S3D_List_of_n_58_genes_uniquely_downregulated_in_CD4_T_cm_of_infliximab-treated_high_CRP_patients
Caption: Multimedia component 5
Genes (58): ALKBH7, ANXA1, ARLN, ATP5MC3, CALM1, CAPZB, CD2, CD52, CD99, CLIC1, CNBP, COX6B1, COX7A2, CUTA, DAD1, DYNLL1, EEF2, ENO1, FAM107B, GIMAP7, GUK1, H2AZ1, HCST, IFITM2, ISG20, ITGB1, LCK, LGALS1, LY6E, MSN, MYL12A, MYL12B, NDUFA11, PCBP1, PEBP1, PLP2, PPA1, PSMB8, PTGES3, RAN, RHOA, RSL24D1, S100A11, S100A4, SEC61B, SERBP1, SET, SH3BGRL3, SRP14, SUB1, TBCA, TMEM123, TSPO, UBL5, UBXN1, UQCR11, VAMP8, YBX1

Column: mmc3.xlsx-Table_S2A-Table_S2A_List_of_n_234_genes_differentially_expressed_in_CD14_monocytes_of_high_CRP_patients_at_baseline
Caption: Multimedia component 3
Genes (231): ABI3, ABRACL, ADGRE2, AHNAK, AHR, AIF1, ALDH2, ANXA1, AP1S2, APLP2, ARAP2, ARHGAP26, ARL6IP5, ASGR1, B2M, BAZ2B, BCL2A1, BID, BLVRB, BNIP3L, C12orf57, C1QA, CALHM6, CAPG, CAST, CCR2, CD14, CD163, CD36, CD44, CD52, CD79B, CD93, CD99, CDKN1C, CEBPB, CEBPD, CFD, CHST2, CIRBP, CKB, COTL1, CPVL, CREB5, CRTAP, CSF1R, CSF3R, CSTA, CSTB, CTSB, CTSC, CTSD, CTSH, CX3CR1, CYBB, CYP1B1, CYTIP, DPYD, DRAP1, EMB, EVI2A, EVL, F13A1, FAM110A, FCER1G, FCGR1A, FCGR3A, FCN1, FGL2, FOS, FPR1, GAPDH, GASK1B, GCA, GRN, GSTP1, GTF2I, HBA1, HBA2, HBB, HES4, HLA-DMB, HLA-DPA1, HLA-DRA, HLA-E, HMOX1, HSP90AA1, ICAM2, ID2, IER5, IFI30, IFITM2, IFITM3, IL17RA, INSIG1, IRF2BP2, ITGA4, ITGAL, ITGAM, JAML, JUNB, KCTD12, KLF2, LGALS2, LILRB1, LRRC25, LST1, LTB, LY6E, LYN, LYPD2, LYST, LYZ, MAFB, MARCKSL1, MBD2, MEGF9, METTL9, MGST1, MNDA, MPEG1, MS4A6A, MS4A7, MSN, MT-ATP6, MT-CO2, MT-CYB, MTPN, MTSS1, MYADM, MYL12B, MYL6, MYOF, NAAA, NACA, NAIP, NAP1L1, NCF1, NCF2, NFKBIZ, NKTR, NR4A1, OGFRL1, PAG1, PCBP2, PECAM1, PFN1, PILRA, PKM, PLAGL2, PLBD1, PLXDC2, POU2F2, PPDPF, PPM1N, PSMB9, PTAFR, PTGES3, PTP4A2, PTPN6, PTPRC, PTPRE, RAB11FIP1, RABGAP1L, RAP1B, RETN, RHOB, RHOC, RNASE6, RNASET2, RNF144B, RPL10, RPL14, RPL7, RPL8, RPLP1, RPS11, RPS19, RPS27, RPS5, RRAS, S100A10, S100A12, S100A8, S100A9, SAMHD1, SAT1, SDCBP, SELL, SERPINA1, SERPINB1, SIDT2, SIGLEC10, SLC2A3, SLC2A6, SNX18, SOD1, SORL1, SPI1, SPN, SRGN, SRSF5, SYTL1, TAGLN2, TALDO1, TCF7L2, TESC, TFEC, TIMP1, TKT, TMC6, TMPO, TMSB4X, TNFRSF1B, TPM4, TSPO, TUBA1B, UNC119, UTRN, VASP, VCAN, VIM, VMO1, VMP1, WARS1, WASF2, YBX1, ZBTB7A, ZFAND5, ZFP36L1, ZFP36L2
